Source: Rummagene, which extracts columns of genes from supplementary tables. Genes are given as human symbols even where the study used another organism, and not in the table's order.

Genes (20): ISG15, ACTB, MX2, IRF7, IFI44, OASL, MX1, SAMD9L, IFIT2, OAS2, IFIH1, RIGI, DDX60, IFIT3, IFIT1, CMPK2, IFNB1, IFI27, IFI6, IFI16
Column: mmc1.docx-1-Genes

Paper: PMC11255895
